Paper: PMC10957531
Source: Rummagene, which extracts columns of genes from supplementary tables. Genes are given as human symbols even where the study used another organism, and not in the table's order.

Column: Table_3.xlsx-Kaf_Irr_16100SW-chr; Table_3.xlsx-Kaf_Irr_16DFL-chr; Table_3.xlsx-Kaf_Irr_16DM-chr; Table_3.xlsx-Kaf_Irr_16DR-chr; Table_3.xlsx-Kaf_Irr_16GYplant-chr; and 87 more
Genes (9): CA1, CA2, CA3, CA4, CA5A, CA6, CA7, CA8, CA9

Column: Table_4.xlsx-S4_Table-Unnamed_2
Genes (6): CA1, CA2, CA3, CA4, CA6, CA7
